Gene lists read by software from the paper's tables and supplementary files (Rummagene). Names were converted to human gene symbols, whatever the organism studied; row order is not kept.

Genes (50): B2M, CCL19, CCL2, CCL20, CCL21, CCL3, CCL4, CCL5, CCR1, CCR2, CCR5, CCR6, CD27, CD28, CD40LG, CD70, CD80, CD86, CXCL11, CXCL12, CXCL13, CXCR3, CXCR4, HLA-A, HLA-B, HLA-C, HLA-DMA, HLA-DMB, HLA-DOA, HLA-DOB, HLA-DPA1, HLA-DPB1, HLA-DQA1, HLA-DQA2, HLA-DQB1, HLA-DRA, HLA-DRB1, HLA-E, HLA-F, HLA-G, ICOS, TAP1, TAP2, TNFRSF18, TNFRSF4, TNFRSF9, TNFSF13, TNFSF13B, TNFSF15, TNFSF18
Column: 12876_2022_2475_MOESM1_ESM.xlsx-Table_S1-Unnamed_1
Caption: (MHC), immunomodulators, chemokines and receptors) were collected from the study of Charoentong et al. [**1**]  Additional file 1. Supplementary Tables 1-4 and 7-15. Table S1. 50 immunomodulators. Table S2. Effector genes of TIICs. Table S3. Gene sets of therapeutic signatures. Table S4. Gene sets of cell death signatures. Table S7. Co-Expressed genes of NAPSB. Table S8. Upregulated expressed genes between NAPSB subgroups. Table S9. Common genes of co-expressed genes and upregulated DEGs. Table S10. Functional annotation and pathway analysis for common genes (Gene Ontology-Biological process). Table S11. Functional annotation and pathway analysis for common genes (KEGG pathways)

Genes (49): C1QA, C1QB, CCL5, CCR9, CD19, CD72, CD8A, CD8B, CLEC5A, COCH, CR2, CRTAM, CSF1R, CXCL10, CXCL13, CXCR3, CYBB, DTNB, FCRL2, FGL2, FLT3LG, FOXP3, GATA3, GLDC, GNG7, GZMA, GZMB, GZMM, HLA-DOB, HLA-DQA1, ID1, IFNG, IL21R, IL7R, LILRA2, LILRB4, MARCO, MMP8, MS4A6A, NCR1, PRF1, PRR5L, SELL, SIGLEC1, SLAMF8, SLC15A3, SPON2, STAT4, TBX21
Column: 12876_2022_2475_MOESM1_ESM.xlsx-Table_S2-Table_S2_Effector_genes_of_TIICs

Genes (31): AIM2, CASP1, CASP3, CASP4, CASP5, CASP6, CASP8, CASP9, ELANE, GPX4, GSDMA, GSDMB, GSDMC, GSDMD, GSDME, IL18, IL1B, IL6, NLRC4, NLRP1, NLRP2, NLRP3, NLRP7, NOD1, NOD2, PJVK, PRKACA, PYCARD, SCAF11, TIRAP, TNF
Column: 12876_2022_2475_MOESM1_ESM.xlsx-Table_S4-Table_S4_Gene_sets_of_cell_death_signatures

Genes (9): BAX, BCL2, CDKN1A, CDKN1B, CDKN2A, MDM2, TP53, TP53BP1, TP53INP1
Column: 12876_2022_2475_MOESM1_ESM.xlsx-Table_S4-Unnamed_1

Genes (17): ALDH2, CXCL1, EZH2, HMGB1, MLKL, NDRG2, NR2C2, PGAM5, RIPK1, RIPK3, TLR2, TLR3, TLR4, TNFRSF1A, TRAF2, USP22, ZBP1
Column: 12876_2022_2475_MOESM1_ESM.xlsx-Table_S4-Unnamed_2

Genes (17): ATG10, ATG12, ATG13, ATG14, ATG16L1, ATG16L2, ATG2A, ATG2B, ATG3, ATG4A, ATG4B, ATG4C, ATG4D, ATG5, ATG7, ATG9A, ATG9B
Column: 12876_2022_2475_MOESM1_ESM.xlsx-Table_S4-Unnamed_3

Genes (60): ABCC1, ACACA, ACO1, ACSF2, ACSL3, ACSL4, AIFM2, AKR1C1, AKR1C2, AKR1C3, ALOX12, ALOX15, ALOX5, ATP5MC3, CARS1, CBS, CD44, CHAC1, CISD1, CRYAB, CS, DPP4, EMC2, FADS2, FANCD2, FDFT1, FTH1, G6PD, GCLC, GCLM, GLS2, GOT1, GPX4, GSS, HMGCR, HMOX1, HSBP1, HSPB1, IREB2, KEAP1, LPCAT3, MT1G, NCOA4, NFE2L2, NFS1, NOX1, NQO1, PEBP1, PGD, PHKG2, PTGS2, RPL8, SAT1, SLC1A5, SLC7A11, SQLE, STEAP3, TFRC, TP53, ZEB1
Column: 12876_2022_2475_MOESM1_ESM.xlsx-Table_S4-Unnamed_4

Genes (917): ABCD2, ABI3, ABR, ACAP1, ACKR1, ACSS1, ACVRL1, ADA2, ADAM28, ADAM8, ADAMDEC1, ADAMTS2, ADAP2, ADCY7, ADGRA2, ADGRE1, ADGRE2, ADGRE5, ADPRH, ADRA2A, AEBP1, AFAP1, AGAP2, AICDA, AIF1, AIM2, AKNA, ALOX5, ALOX5AP, AMPD1, AMPD3, ANKRD44, ANOS1, ANTXR1, ANXA1, AOAH, AP1S2, APLNR, APOBEC3C, APOBEC3D, APOBEC3G, APOBEC3H, APOBR, ARAP2, ARHGAP15, ARHGAP22, ARHGAP23, ARHGAP25, ARHGAP27, ARHGAP30, ARHGAP31, ARHGAP4, ARHGAP45, ARHGAP9, ARHGDIB, ARHGEF25, ARHGEF3, ARHGEF6, ARL11, ARL4C, ARPC2, ARRDC5, ASB2, ASPHD2, ATP2A3, AXL, B3GALT4, BANK1, BASP1, BATF2, BATF3, BCL11B, BCL2, BCL2A1, BGN, BHLHE41, BIN2, BTK, BTLA, C1QA, C1QB, C1QC, C1QTNF2, C3AR1, C5AR1, CALHM2, CALHM6, CAMK4, CAMKK1, CAPG, CARD11, CARD16, CARD9, CARMIL2, CASP1, CASP4, CAVIN1, CCDC80, CCDC88B, CCL19, CCL2, CCL21, CCL22, CCL3, CCL4, CCL4L2, CCL5, CCND2, CCR1, CCR2, CCR4, CCR5, CCR7, CCR8, CCRL2, CD101, CD163, CD180, CD19, CD1B, CD1C, CD1E, CD2, CD200R1, CD22, CD226, CD244, CD247, CD27, CD28, CD300A, CD300C, CD300E, CD300LF, CD33, CD37, CD38, CD3D, CD3E, CD3G, CD4, CD40LG, CD48, CD5, CD52, CD53, CD6, CD69, CD72, CD74, CD79A, CD79B, CD80, CD83, CD84, CD86, CD8A, CD8B, CD96, CDC42EP3, CDR2L, CEACAM21, CEACAM4, CEBPE, CELF2, CERCAM, CERKL, CFD, CFP, CHD3, CHI3L2, CHST12, CHST2, CIITA, CLEC10A, CLEC11A, CLEC12A, CLEC17A, CLEC2B, CLEC2D, CLEC4A, CLEC4C, CLEC4E, CLEC4F, CLEC7A, CLEC9A, CLIC2, CLNK, CMKLR1, CMTM3, CMTM7, CNR2, CNRIP1, COL14A1, COL16A1, COL1A1, COL1A2, COL3A1, COL5A1, COL6A2, COL8A2, CORO1A, COTL1, CPNE5, CPXM1, CPXM2, CR1, CRACDL, CRIP1, CRISPLD2, CRTAM, CSF1, CSF1R, CSF2RA, CSF2RB, CSF3R, CSK, CST7, CTLA4, CTSK, CTSS, CTSW, CTTNBP2NL, CX3CR1, CXCL12, CXCL14, CXCL9, CXCR3, CXCR4, CXCR6, CYBA, CYBB, CYSLTR1, CYTH4, CYTIP, DACT3, DAPP1, DCN, DEF6, DENND2D, DENND3, DGKA, DGKZ, DNAJC18, DNAJC5B, DOCK10, DOCK11, DOCK2, DOCK8, DOK1, DOK2, DOK3, DPEP2, DPYSL3, DRAM1, DSE, DTHD1, DUSP2, EBI3, ECM1, EFEMP1, EFEMP2, EGR2, EHBP1L1, EHD3, ELF4, ELK3, EMB, EMILIN1, EMILIN2, EMP3, ENG, ENTPD1, EOMES, EPB41L3, EPHA3, EPSTI1, ETS1, ETV6, EVA1B, EVI2A, EVI2B, F2R, FAM78A, FAR1, FASLG, FBLN2, FBN1, FCER1G, FCER2, FCGR1A, FCGR2A, FCGR3A, FCHO1, FCHSD1, FCHSD2, FCMR, FCN1, FCRL3, FCRL5, FCRL6, FERMT3, FGD2, FGD3, FGL2, FGR, FHOD1, FLI1, FLNA, FLT3, FLT3LG, FMNL1, FMNL3, FMOD, FNDC1, FOXF1, FPR1, FPR2, FPR3, FSCN1, FUT8, FXYD5, FYB1, FZD2, GAB3, GAL3ST4, GAPT, GAS1, GAS7, GATA3, GBGT1, GBP4, GBP5, GCSAM, GEM, GFPT2, GGT5, GHRL, GIMAP1, GIMAP4, GIMAP6, GIMAP7, GIMAP8, GLIPR1, GLIPR2, GMFG, GMIP, GNA15, GNB4, GNG2, GNG8, GNGT2, GNLY, GP1BA, GPBAR1, GPNMB, GPR132, GPR141, GPR171, GPR174, GPR18, GPR183, GPR25, GPR31, GPR34, GPR55, GPR65, GPR68, GPR82, GPR84, GPSM3, GPX8, GSTP1, GYG1, GYPC, GZMA, GZMB, GZMH, GZMK, GZMM, HACD4, HAPLN3, HAVCR2, HCK, HCLS1, HCST, HDAC7, HDAC9, HDGFL3, HEG1, HEPH, HIC1, HK1, HK3, HLA-DMA, HLA-DMB, HLA-DOA, HLA-DOB, HLA-DPA1, HLA-DPB1, HLA-DQA1, HLA-DQA2, HLA-DQB1, HLA-DQB2, HLA-DRA, HLA-DRB1, HLA-DRB5, HOXB2, HOXB4, HPSE, HSH2D, HVCN1, ICAM2, ICAM3, ICOS, ID3, ID4, IFI16, IFNG, IGFBP6, IGFBP7, IGLL5, IGSF6, IKBKE, IKZF1, IKZF3, IL10RA, IL12B, IL12RB1, IL16, IL18, IL18BP, IL18RAP, IL1B, IL21R, IL24, IL27RA, IL2RA, IL2RB, IL2RG, IL34, IL4I1, IL7R, IL9R, INMT, INPP5D, INSL3, INTS6L, IPCEF1, IQGAP1, IRAG2, IRF1, IRF8, ISLR, ITGA4, ITGA9, ITGAX, ITGB2, ITK, ITM2A, ITPKB, JAK2, JAK3, JAKMIP1, JAML, JCHAIN, KCNA3, KCNK6, KCNMB1, KCNN4, KCTD12, KIRREL1, KLF2, KLHL6, KLRB1, KLRD1, KLRG1, LAG3, LAIR1, LAMP3, LAPTM5, LAT, LAT2, LAX1, LAYN, LBH, LCK, LCP1, LCP2, LDAF1, LDHB, LFNG, LGALS2, LGALS9, LGI2, LGMN, LILRA1, LILRA2, LILRA4, LILRA5, LILRB1, LILRB2, LILRB4, LIMD2, LINGO3, LMO2, LOXL1, LOXL3, LPAR1, LPAR5, LPAR6, LPCAT4, LPXN, LRRC25, LRRC32, LRRC4C, LRRC8C, LRRK1, LSP1, LST1, LTA, LTB, LTBP2, LUM, LXN, LY75, LY86, LY9, LYL1, MAL, MAML2, MAP4K1, MAP7D1, MARCO, MARVELD1, MAX, MB21D2, MCOLN2, MEF2C, MEI1, MEOX1, METRNL, METTL9, MFAP4, MFNG, MGP, MICAL1, MILR1, MLKL, MMP2, MMP25, MMP7, MMP9, MNDA, MOB3A, MOB3C, MORN3, MOXD1, MPEG1, MRC2, MS4A1, MS4A4A, MS4A4E, MS4A6A, MS4A7, MSR1, MTHFD2, MXRA5, MXRA8, MYO1F, MYO1G, MYOF, MZB1, NAGK, NBEAL2, NCF1, NCF2, NCF4, NCKAP1L, NCR3, NECAP2, NEXN, NFAM1, NFATC1, NFE2L3, NFKBID, NGFR, NHLRC4, NIBAN1, NIBAN3, NKG7, NLRC3, NLRC4, NLRC5, NLRP3, NOD1, NPFFR1, NRP2, NRROS, NXPE3, OGFRL1, OLFML3, ORAI2, OSBPL7, OSCAR, OSM, OTULINL, P2RX1, P2RY10, P2RY12, P2RY13, P2RY6, PACS1, PALD1, PARP8, PARVG, PBX4, PCED1B, PDCD1, PDCD1LG2, PDE1A, PDE6G, PDE7A, PDPN, PDZD4, PHOSPHO1, PIK3CD, PIK3CG, PIK3IP1, PIK3R5, PIK3R6, PILRA, PIM2, PIP4K2A, PIP5K1C, PLA2G2D, PLAC8, PLAU, PLAUR, PLB1, PLCB2, PLD4, PLEK, PLEKHA2, PLEKHO1, PLEKHO2, PLK3, PLTP, PLXND1, PMEPA1, PML, PMP22, PNOC, PODN, POU2AF1, POU2F2, PPP1R16B, PPP1R18, PPP1R9B, PRAM1, PRDM1, PRDM8, PRELP, PREX1, PRF1, PRICKLE1, PRKCB, PRKCH, PRKCQ, PRKX, PRMT2, PROCR, PRSS23, PSTPIP1, PTAFR, PTGDR, PTGDS, PTGER2, PTGER4, PTGIR, PTGIS, PTH1R, PTPN22, PTPN6, PTPN7, PTPRC, PTPRE, PTPRO, PYHIN1, RAB31, RAB33A, RAB39B, RAB7B, RAC2, RALGDS, RAP2B, RARG, RASA3, RASAL3, RASGRP1, RASGRP4, RASSF2, RASSF5, RBMS2, RBMS3, RCSD1, RELT, RGL4, RGS1, RGS10, RGS18, RGS19, RHOG, RHOH, RILPL2, RIPK3, RIPOR2, RNASE6, RNF122, RNF166, RUBCNL, RUFY4, RUNX3, S100A11, S100A4, S100A6, S100B, S1PR4, SAMD14, SAMD3, SAMD9, SAMD9L, SAMSN1, SASH3, SCARF2, SCIMP, SDC3, SEL1L3, SELL, SELP, SELPLG, SEMA4A, SEMA4D, SERPINB9, SFT2D1, SFXN3, SGCA, SH2D1A, SH2D2A, SH2D3C, SH3BGRL, SH3BGRL3, SH3BP1, SIDT1, SIGLEC1, SIGLEC10, SIGLEC11, SIGLEC14, SIGLEC5, SIGLEC7, SIGLEC8, SIGLEC9, SIRPB1, SIRPB2, SIRPG, SIT1, SLA, SLA2, SLAMF1, SLAMF6, SLAMF7, SLAMF8, SLC12A3, SLC15A3, SLC24A4, SLC37A2, SLC44A2, SLC6A6, SLC7A7, SLC8A1, SLC9A1, SLC9A9, SLCO3A1, SLFN11, SLFN12L, SLIT2, SMOC2, SNAI1, SNAI3, SNX20, SOD3, SOWAHD, SP140, SPI1, SPIB, SPIC, SPINK2, SPN, SPOCK2, SRGN, SSC5D, SSPN, ST8SIA1, ST8SIA4, STAB1, STAC3, STAP1, STAT1, STAT4, STAT5A, STING1, STK10, STK17A, STK17B, STX11, SVEP1, SYDE1, SYK, SYT11, SYTL1, SYTL3, TAGAP, TAGLN, TAMALIN, TAP1, TAX1BP3, TBC1D10C, TBX21, TBXA2R, TBXAS1, TCEAL3, TCF4, TCL1A, TESPA1, TFEC, TGFB1, TGFB1I1, THBD, THBS2, THEMIS, THEMIS2, TIFAB, TIGIT, TIMD4, TIMP2, TIPE2, TLR10, TLR7, TLR8, TM6SF1, TMC6, TMC8, TMEM119, TMEM132E, TMEM204, TMEM229B, TMEM26, TMEM51, TMEM71, TMIGD2, TMSB10, TMSB4X, TNF, TNFAIP8, TNFRSF13B, TNFRSF13C, TNFRSF17, TNFRSF18, TNFRSF8, TNFSF12, TNFSF13B, TNFSF8, TPM4, TRAF1, TRAF3IP3, TRAFD1, TRAT1, TRERF1, TRPV2, TSHZ3, TSPAN32, TTC16, TTC24, TUBA1A, TUBB6, TYROBP, UBASH3A, UBASH3B, UCP2, UNC13D, VASH1, VAV1, VEGFC, VILL, VIM, VSIG4, VSIR, WARS1, WAS, WDFY4, WFDC1, WIPF1, WNT10A, XCR1, XYLT1, ZAP70, ZBED2, ZBP1, ZBTB32, ZC3H12D, ZCCHC18, ZEB2, ZNF101, ZNF267, ZNF385A, ZNF683, ZNF831
Column: 12876_2022_2475_MOESM1_ESM.xlsx-Table_S7-Unnamed_1

Genes (970): A4GNT, ABR, ACAP1, ACKR1, ACKR5, ACOD1, ACTBL2, ACTC1, ADAM28, ADAMDEC1, ADAMTS12, ADAMTS16, ADAMTS2, ADGRB3, ADGRE1, ADGRE2, ADGRF4, ADRA2A, AEBP1, AFP, AGR3, AICDA, AIM2, AIRE, AJAP1, ALDH1L2, ALDH3B2, ALKAL1, ALKAL2, ALOX5, ALOX5AP, ALOXE3, AMHR2, AMPD1, ANK3, ANO9, ANOS1, ANTXR1, ANXA3, ANXA8L1, AOAH, APCDD1L, APOBEC3C, APOBEC3D, APOBEC3G, AQP1, ARHGAP15, ARHGAP30, ARHGAP40, ARHGAP8, ARHGAP9, ARHGEF38, ARL14, ARL4C, ARL9, ARRDC5, ASB2, ASTL, ATP12A, ATP13A4, ATP1A3, ATP2A3, ATP2C2, ATP8A2, B3GALT2, B3GALT5, BANK1, BARX2, BCL11B, BEND6, BHLHE22, BHLHE41, BICDL2, BIN2, BIRC7, BLK, BMP10, BMP3, BMP5, BMPER, BMPR1B, BNC1, BNC2, BPIFB1, BRDT, BTK, BTLA, C1QA, C1QB, C1QC, C1QL4, C1QTNF7, C7, CACNG6, CADM3, CALB2, CALHM6, CAMK4, CAPN6, CARD11, CARMIL2, CBLN2, CCBE1, CCDC160, CCDC74A, CCDC74B, CCDC80, CCL11, CCL19, CCL2, CCL21, CCL22, CCL4, CCL5, CCN4, CCN5, CCR2, CCR4, CCR5, CCR6, CCR7, CCR8, CD163, CD177, CD180, CD19, CD1A, CD1B, CD1C, CD1E, CD2, CD200R1, CD207, CD22, CD226, CD247, CD27, CD300C, CD300E, CD300LF, CD37, CD38, CD3D, CD3E, CD3G, CD40LG, CD48, CD5, CD52, CD53, CD5L, CD6, CD69, CD70, CD72, CD79A, CD80, CD84, CD86, CD8A, CD8B, CD96, CDCP1, CDH11, CDH17, CDH3, CDH6, CDK15, CEACAM3, CEACAM4, CEACAM6, CEACAM7, CELF2, CERCAM, CFP, CFTR, CHI3L2, CHIT1, CHRM2, CHRNA7, CHST4, CIBAR2, CILP, CLDN10, CLDN6, CLEC10A, CLEC12A, CLEC12B, CLEC17A, CLEC1B, CLEC4C, CLEC4D, CLEC4E, CLEC4F, CLEC4G, CLEC4M, CLEC6A, CLEC7A, CLEC9A, CLIC6, CLMP, CLNK, CLSTN2, CNR2, COL10A1, COL11A1, COL14A1, COL16A1, COL1A1, COL1A2, COL3A1, COL5A1, COL6A2, COL6A5, COL6A6, COL8A2, COLEC10, COMP, CORO1A, COTL1, CPEB1, CPZ, CR1, CR1L, CR2, CRACD, CRCT1, CRHBP, CRHR1, CRIP1, CRISPLD2, CRTAC1, CRTAM, CSF1R, CSF2RB, CSF3R, CST2, CST6, CST7, CT55, CTLA4, CTSE, CTSW, CTXN1, CXCL1, CXCL10, CXCL11, CXCL12, CXCL14, CXCL5, CXCL6, CXCL9, CXCR3, CXCR5, CXCR6, CYBB, CYP24A1, CYS1, CYTIP, DACT3, DAPL1, DAPP1, DCLK1, DCN, DEFB124, DES, DMBT1, DNAJC5B, DOCK2, DOK2, DPT, DPYSL3, DTHD1, DUOXA2, DUSP2, DUSP26, EBI3, ECM1, EFEMP1, EGR2, EMB, EMILIN1, EMP3, EN1, EOMES, EPHA3, EPHA6, EPHX3, EPS8L1, ESRP1, EVI2A, EVI2B, F2RL2, FA2H, FAIM2, FAM163B, FAM216B, FANK1, FAP, FASLG, FAT3, FAXC, FBLN2, FCER1A, FCER2, FCGR1A, FCHO1, FCMR, FCN1, FCN2, FCN3, FCRL1, FCRL2, FCRL3, FCRL4, FCRL5, FCRLA, FDCSP, FERMT3, FGD2, FGD3, FGF23, FGF5, FGF7, FGL2, FLRT2, FLT3, FNDC1, FNDC11, FOLR1, FOLR3, FOXJ1, FOXN1, FPR1, FPR2, FPR3, FRMPD4, FTHL17, FUT7, FYB1, FZD2, GABBR1, GABRP, GAL3ST4, GALNT17, GALNT3, GALNT5, GAPT, GAS1, GATA3, GBP5, GBP6, GCSAM, GDF2, GEM, GFPT2, GGT5, GGT6, GJA3, GJB3, GLI2, GLIPR1, GLIPR2, GLP2R, GNG8, GP2, GPBAR1, GPM6A, GPNMB, GPR119, GPR132, GPR141, GPR15, GPR171, GPR174, GPR18, GPR183, GPR25, GPR31, GPR55, GPR65, GPR68, GPR78, GPR82, GPR84, GPRC5A, GPRIN2, GPSM3, GRHL2, GRIP1, GSTP1, GTSF1L, GUCA2A, GYPE, GZMA, GZMB, GZMH, GZMK, HAMP, HAND2, HAPLN3, HAS1, HAVCR2, HBD, HCK, HCLS1, HCN4, HCST, HDAC9, HHIP, HK3, HLA-DMB, HLA-DOA, HLA-DOB, HLA-DPA1, HLA-DPB1, HLA-DQA1, HLA-DQA2, HLA-DQB1, HLA-DQB2, HLA-DRA, HLA-DRB1, HLA-DRB5, HMX1, HOXB9, HS3ST6, HSPB3, HSPB7, HTR7, HTRA3, HTRA4, ICAM3, ICOS, ID4, IFI44L, IFNG, IFNL1, IGFL2, IGFN1, IGLL1, IGLL5, IKZF1, IKZF3, IL10, IL10RA, IL11, IL12B, IL12RB1, IL16, IL17RD, IL17REL, IL18, IL1B, IL2, IL21R, IL22RA2, IL24, IL2RA, IL2RB, IL2RG, IL4, IL4I1, IL7R, IL9R, INMT, INSL3, IPCEF1, IRF4, ISLR, ISYNA1, ITGA3, ITGA4, ITGB2, ITGB8, ITIH5, ITK, JAK3, JAKMIP1, JCHAIN, JSRP1, KCNA2, KCNA3, KCND2, KCNIP1, KCNJ13, KCNJ16, KCNK12, KCNN4, KCNQ5, KCNS2, KCTD4, KCTD8, KIAA1549L, KIF19, KIF3C, KLC3, KLHL14, KLHL6, KLK10, KLK11, KLK13, KLRB1, KLRC2, KLRC4, KLRC4-KLRK1, KLRK1, KRT13, KRT15, KRT19, KRT36, KRT4, KRT80, KRT83, KRTAP1-1, LAG3, LAMA1, LAMA2, LAMC2, LAMP5, LAPTM5, LAX1, LBX1, LCK, LCNL1, LCP2, LDAF1, LEFTY2, LGALS2, LGI2, LHX1, LILRA1, LILRA4, LILRA5, LILRB1, LILRB2, LILRB4, LINGO3, LOXL1, LPAR1, LRRC15, LRRC4C, LRRC55, LRRK1, LRRN3, LSP1, LST1, LTA, LTB, LTBP2, LTK, LUM, LXN, LY86, LY9, LYPD2, LYPD6B, MACC1, MAGEA4, MAL, MAP1A, MAP4K1, MAP9, MAPK10, MAPK15, MARCO, MC4R, MCCD1, MCEMP1, MCOLN2, MEI1, MEOX1, MFAP4, MFSD6L, MGAM2, MGP, MIXL1, MMP2, MMP7, MMP9, MNDA, MORN3, MOXD1, MS4A1, MS4A6A, MS4A6E, MSX2, MT1B, MUC1, MUC6, MXRA5, MXRA8, MYBPC2, MYEOV, MYH6, MYH7, MYO1G, MYO3A, MZB1, NCCRP1, NCEH1, NCF1, NCKAP1L, NCR3, NDP, NDST3, NFAM1, NGFR, NIBAN3, NKG7, NKX2-5, NKX2-8, NLRP3, NLRP7, NOG, NPFFR1, NPHS2, NPTX1, NPY4R, NPY5R, NRG3, NRK, NSG1, NT5DC4, NTM, NTNG1, NTRK2, NTRK3, NUDT10, NXF3, NXNL2, OGN, OLFM1, OLFM4, OMD, OR13A1, OR2H1, OR2H2, OR7A5, OSCAR, OTOS, OVOL2, P2RX1, P2RY10, P2RY12, P2RY13, P2RY6, PAK5, PAPLN, PARVG, PASD1, PBX4, PCDH7, PDCD1, PDCD1LG2, PDE1A, PDE6B, PDE6G, PDPN, PDZD4, PDZRN4, PFKP, PGLYRP4, PHACTR3, PHF24, PI16, PIK3CD, PIK3CG, PIK3R5, PITPNM3, PIWIL4, PKP3, PLA2G2D, PLA2G4A, PLAC8, PLCB2, PLD4, PLD5, PLEK, PLEKHG4B, PLEKHS1, PLPP4, PLPPR5, PLTP, PMAIP1, PMEPA1, PMP2, PNMA2, PNOC, PODN, PODNL1, POSTN, POU2AF1, POU2F2, PPP1R14C, PRAM1, PRDM13, PRDM8, PRELP, PRF1, PRICKLE1, PRKCB, PRKCQ, PROM1, PROM2, PRRX1, PRRX2, PRSS21, PRSS22, PSG8, PSMA8, PSTPIP1, PTAFR, PTCRA, PTGIR, PTGIS, PTGS2, PTH1R, PTHLH, PTPN13, PTPN22, PTPN7, PTPRC, PVALB, PYGO1, PYHIN1, RAB19, RAB25, RAB33A, RAB36, RAC2, RASGEF1A, RASGRP1, RASSF2, RBBP8NL, RCVRN, RFX4, RGS1, RGS11, RGS13, RGS18, RGS4, RHOH, RHOV, RIPK3, RNASE6, RNF150, RORB, RRAD, RSPO3, RTL3, RTP5, RUBCNL, RUFY4, RUNX3, RYR1, S100A3, S100A4, S100A5, S100A6, S100B, S1PR4, SAMD3, SAMSN1, SASH3, SCARA5, SCD5, SCEL, SCIMP, SCTR, SEC14L6, SEL1L3, SELL, SELP, SELPLG, SEMA3C, SEMA4A, SEMA4D, SFRP1, SFRP4, SFRP5, SFTA2, SGCA, SGPP2, SH2D1A, SH2D2A, SHISA3, SHISA9, SHISAL1, SIAH3, SIGLEC10, SIGLEC14, SIGLEC6, SIGLEC7, SIGLEC8, SIGLEC9, SIRPB1, SIRPB2, SIRPD, SIRPG, SIT1, SLA, SLA2, SLAMF1, SLAMF6, SLAMF7, SLAMF8, SLC12A3, SLC13A1, SLC17A8, SLC24A3, SLC26A9, SLC28A3, SLC34A2, SLC35F2, SLC39A2, SLC4A10, SLC4A3, SLC5A1, SLC5A5, SLC7A4, SLC7A7, SLFN12L, SLIT2, SLITRK6, SNAP91, SNCA, SNX20, SPATA12, SPEG, SPI1, SPIB, SPIC, SPINK2, SPINT1, SPINT2, SPMIP8, SPN, SPON1, SPSB4, SPTA1, SPTSSB, SRPX, SSC5D, SSPN, SSTR3, ST6GAL2, ST6GALNAC1, ST6GALNAC5, ST8SIA1, ST8SIA6, STAB2, STAC, STAC2, STAP1, STK32A, STMN2, STON1-GTF2A1L, STRA6, SULF1, SULT1C4, SUSD5, SVEP1, SYK, SYNGR3, SYT13, SYT16, SYTL1, SYTL3, TACSTD2, TAGAP, TBX20, TBX21, TCERG1L, TCL1A, TCN1, TDRD5, TESPA1, TEX15, TEX26, TFEC, TFPI2, TGM5, THBS2, THEMIS, THEMIS2, TIFAB, TIGIT, TIMD4, TIPE2, TLR10, TLR7, TLR8, TMC4, TMC8, TMEM119, TMEM125, TMEM130, TMEM132A, TMEM132C, TMEM132E, TMEM200A, TMEM200C, TMEM244, TMEM26, TMEM72, TMPRSS13, TNC, TNF, TNFAIP6, TNFRSF13B, TNFRSF13C, TNFRSF17, TNFRSF18, TNFRSF8, TNFSF13B, TNFSF8, TNIP3, TNNI3, TNNT1, TRAF3IP3, TRARG1, TRAT1, TRDN, TRIM63, TRPA1, TRPV6, TSPAN32, TTC16, TTC24, TUBB3, UBASH3A, UBASH3B, UCHL1, UNC13D, UTF1, UTS2, VANGL2, VAV1, VCAN, VEPH1, VGLL1, VIT, VSIG1, VSIG4, VTCN1, VWDE, WDFY4, WFDC1, WIPF1, WNT1, WNT10A, WNT10B, WNT2, WNT7B, WNT9A, XCR1, XYLT1, ZAP70, ZBED2, ZBP1, ZCCHC18, ZG16B, ZNF280B, ZNF365, ZNF469, ZNF536, ZNF683, ZNF80, ZNF831, ZPLD1
Column: 12876_2022_2475_MOESM1_ESM.xlsx-Table_S8-Table_S8_Upregulated_expressed_genes_between_NAPSB_subgroups

Genes (469): ABR, ACAP1, ACKR1, ADAM28, ADAMDEC1, ADAMTS2, ADGRE1, ADGRE2, ADRA2A, AEBP1, AICDA, AIM2, ALOX5, ALOX5AP, AMPD1, ANOS1, ANTXR1, AOAH, APOBEC3C, APOBEC3D, APOBEC3G, ARHGAP15, ARHGAP30, ARHGAP9, ARL4C, ARRDC5, ASB2, ATP2A3, BANK1, BCL11B, BHLHE41, BIN2, BTK, BTLA, C1QA, C1QB, C1QC, CALHM6, CAMK4, CARD11, CARMIL2, CCDC80, CCL19, CCL2, CCL21, CCL22, CCL4, CCL5, CCR2, CCR4, CCR5, CCR7, CCR8, CD163, CD180, CD19, CD1B, CD1C, CD1E, CD2, CD200R1, CD22, CD226, CD247, CD27, CD300C, CD300E, CD300LF, CD37, CD38, CD3D, CD3E, CD3G, CD40LG, CD48, CD5, CD52, CD53, CD6, CD69, CD72, CD79A, CD80, CD84, CD86, CD8A, CD8B, CD96, CEACAM4, CELF2, CERCAM, CFP, CHI3L2, CLEC10A, CLEC12A, CLEC17A, CLEC4C, CLEC4E, CLEC4F, CLEC7A, CLEC9A, CLNK, CNR2, COL14A1, COL16A1, COL1A1, COL1A2, COL3A1, COL5A1, COL6A2, COL8A2, CORO1A, COTL1, CR1, CRIP1, CRISPLD2, CRTAM, CSF1R, CSF2RB, CSF3R, CST7, CTLA4, CTSW, CXCL12, CXCL14, CXCL9, CXCR3, CXCR6, CYBB, CYTIP, DACT3, DAPP1, DCN, DNAJC5B, DOCK2, DOK2, DPYSL3, DTHD1, DUSP2, EBI3, ECM1, EFEMP1, EGR2, EMB, EMILIN1, EMP3, EOMES, EPHA3, EVI2A, EVI2B, FASLG, FBLN2, FCER2, FCGR1A, FCHO1, FCMR, FCN1, FCRL3, FCRL5, FERMT3, FGD2, FGD3, FGL2, FLT3, FNDC1, FPR1, FPR2, FPR3, FYB1, FZD2, GAL3ST4, GAPT, GAS1, GATA3, GBP5, GCSAM, GEM, GFPT2, GGT5, GLIPR1, GLIPR2, GNG8, GPBAR1, GPNMB, GPR132, GPR141, GPR171, GPR174, GPR18, GPR183, GPR25, GPR31, GPR55, GPR65, GPR68, GPR82, GPR84, GPSM3, GSTP1, GZMA, GZMB, GZMH, GZMK, HAPLN3, HAVCR2, HCK, HCLS1, HCST, HDAC9, HK3, HLA-DMB, HLA-DOA, HLA-DOB, HLA-DPA1, HLA-DPB1, HLA-DQA1, HLA-DQA2, HLA-DQB1, HLA-DQB2, HLA-DRA, HLA-DRB1, HLA-DRB5, ICAM3, ICOS, ID4, IFNG, IGLL5, IKZF1, IKZF3, IL10RA, IL12B, IL12RB1, IL16, IL18, IL1B, IL21R, IL24, IL2RA, IL2RB, IL2RG, IL4I1, IL7R, IL9R, INMT, INSL3, IPCEF1, ISLR, ITGA4, ITGB2, ITK, JAK3, JAKMIP1, JCHAIN, KCNA3, KCNN4, KLHL6, KLRB1, LAG3, LAPTM5, LAX1, LCK, LCP2, LDAF1, LGALS2, LGI2, LILRA1, LILRA4, LILRA5, LILRB1, LILRB2, LILRB4, LINGO3, LOXL1, LPAR1, LRRC4C, LRRK1, LSP1, LST1, LTA, LTB, LTBP2, LUM, LXN, LY86, LY9, MAL, MAP4K1, MARCO, MCOLN2, MEI1, MEOX1, MFAP4, MGP, MMP2, MMP7, MMP9, MNDA, MORN3, MOXD1, MS4A1, MS4A6A, MXRA5, MXRA8, MYO1G, MZB1, NCF1, NCKAP1L, NCR3, NFAM1, NGFR, NIBAN3, NKG7, NLRP3, NPFFR1, OSCAR, P2RX1, P2RY10, P2RY12, P2RY13, P2RY6, PARVG, PBX4, PDCD1, PDCD1LG2, PDE1A, PDE6G, PDPN, PDZD4, PIK3CD, PIK3CG, PIK3R5, PLA2G2D, PLAC8, PLCB2, PLD4, PLEK, PLTP, PMEPA1, PNOC, PODN, POU2AF1, POU2F2, PRAM1, PRDM8, PRELP, PRF1, PRICKLE1, PRKCB, PRKCQ, PSTPIP1, PTAFR, PTGIR, PTGIS, PTH1R, PTPN22, PTPN7, PTPRC, PYHIN1, RAB33A, RAC2, RASGRP1, RASSF2, RGS1, RGS18, RHOH, RIPK3, RNASE6, RUBCNL, RUFY4, RUNX3, S100A4, S100A6, S100B, S1PR4, SAMD3, SAMSN1, SASH3, SCIMP, SEL1L3, SELL, SELP, SELPLG, SEMA4A, SEMA4D, SGCA, SH2D1A, SH2D2A, SIGLEC10, SIGLEC14, SIGLEC7, SIGLEC8, SIGLEC9, SIRPB1, SIRPB2, SIRPG, SIT1, SLA, SLA2, SLAMF1, SLAMF6, SLAMF7, SLAMF8, SLC12A3, SLC7A7, SLFN12L, SLIT2, SNX20, SPI1, SPIB, SPIC, SPINK2, SPN, SSC5D, SSPN, ST8SIA1, STAP1, SVEP1, SYK, SYTL1, SYTL3, TAGAP, TBX21, TCL1A, TESPA1, TFEC, THBS2, THEMIS, THEMIS2, TIFAB, TIGIT, TIMD4, TIPE2, TLR10, TLR7, TLR8, TMC8, TMEM119, TMEM132E, TMEM26, TNF, TNFRSF13B, TNFRSF13C, TNFRSF17, TNFRSF18, TNFRSF8, TNFSF13B, TNFSF8, TRAF3IP3, TRAT1, TSPAN32, TTC16, TTC24, UBASH3A, UBASH3B, UNC13D, VAV1, VSIG4, WDFY4, WFDC1, WIPF1, WNT10A, XCR1, XYLT1, ZAP70, ZBED2, ZBP1, ZCCHC18, ZNF683, ZNF831
Column: 12876_2022_2475_MOESM1_ESM.xlsx-Table_S9-Table_S8_Common_genes_of_co-expressed_genes_and_upregulated_DEGs

Genes (11): CCL5, CD274, CD3E, CD4, CD8A, CD8B, CXCL10, CXCL11, CXCL9, CXCR3, CXCR4
Column: 12876_2022_2475_MOESM1_ESM.xlsx-Table_S14-Table_S14_Hot_tumor_signature_genes_and_hot_cold_tumor_groups

Paper: PMC9392949
